Paper: PMC6368740
Gene lists read by software from the paper's tables and supplementary files (Rummagene). Names were converted to human gene symbols, whatever the organism studied; row order is not kept.

Column: 13058_2019_1102_MOESM10_ESM.xlsx-cfDNA-HUGO_symbol
Caption: the 14 ctDNA samples (mean 3.1, median 1, IQR 1.75) (Fig. 4a, Additional file **10**)  Data file 3 Single nucleotide variants detected by MammaSeq in cfDNA. (XLSX 60 kb)
Genes (30): MAP3K4, FGFR2, ESR1, ABL1, ERBB2, FGFR4, CCND1, GRB7, FGFR1, ERBB3, RUNX1, INSR, NOTCH1, TP53, IKBKB, CDKN2A, CDKN1B, SMO, AR, MTOR, NCOR2, FGFR3, JUN, PIK3CA, CDH1, PDGFRA, CDK4, AURKA, CTNNB1, FOXA1

Column: 13058_2019_1102_MOESM7_ESM.xlsx-Solid_Tumors-HUGO_symbol
Caption: 592 protein coding mutations (mean 12.9, median 3, IQR 3) (Fig. 2, Additional file **7**)  Data file 2 Single nucleotide variants detected by MammaSeq in solid tumors. (XLSX 255 kb)
Genes (76): FOXA1, INSR, MDM4, EGFR, CDKN1B, CTNNB1, ABL1, HRAS, STK11, FGFR2, ERBB4, CDK6, PIK3CA, BRCA1, MTOR, CCNE1, GATA3, PDGFRA, AKT3, BRCA2, PTEN, MYC, MDM2, FGFR4, CDK4, PTCH1, FGFR1, PIK3R1, JAK3, JAK2, FGFR3, CTCF, MAP3K4, NOTCH1, RB1, CCND1, DNAH14, KRAS, MAP2K4, RUNX1, MAP3K1, IDH1, AKT1, ALK, NCOA3, CDKN2B, CDKN2A, PAK1, IKBKE, RPTOR, GRB7, AURKB, SMO, RET, NCOR2, CDH1, AR, KMT2C, MET, NRAS, INPP4B, ARID1A, KDR, ERBB2, ERBB3, ATM, ESR1, TP53, NF1, IKBKB, FGF19, IGF1R, NCOR1, KIT, BRAF, EZH2

Column: 13058_2019_Article_1102.nxml--Gene
Caption: OncoKB precision oncology knowledge database [24]. Twenty-five of the genes in the MammaSeq™ panel (**3**)  Identified variants in annotated in OncoKB with corresponding targeted therapeuticsERBB2AKT1ESR1PIK3CABRAFKRASPTEN
Genes (7): AKT1, KRAS, PTEN, BRAF, ESR1, ERBB2, PIK3CA

Column: 13058_2019_1102_MOESM2_ESM.xlsx-Sheet1-Gene
Caption: ng per amplicon pool was used for library preparation using Ion AmpliSeq™ Library Kit **2**  Data file 1 Genomic location of mutations in MammaSeq panel. (XLSX 113 kb)
Genes (79): PIK3CA, ERBB3, JAK2, HRAS, CDH1, CDKN1B, ARID1A, EZH2, MTOR, MAP2K4, BRCA1, HLA-A, PDGFRA, NOTCH1, ATM, SMO, GATA3, AKT3, CDKN2A, TP53, CTNNB1, FGFR2, ABL1, JUN, CCND1, PAK1, PIK3R1, DNAH14, INSR, FGFR1, ESR1, NCOA3, AKT1, NCOR2, BRCA2, INPP4B, CTCF, RB1, RET, MDM2, H2BC21, NCOR1, MAP3K4, IDH1, BRAF, MDM4, FOXA1, RPTOR, JAK3, STK11, MET, KIT, AURKA, MYC, IKBKE, ERBB2, EGFR, PTCH1, GRB7, NRAS, FGFR4, FGFR3, ERBB4, IGF1R, CDK4, CDK6, KRAS, NF1, KDR, AR, MAP3K1, CCNE1, ALK, RUNX1, CDKN2B, FGF19, AURKB, PTEN, IKBKB
